Gene lists read by software from the paper's tables and supplementary files (Rummagene). Names were converted to human gene symbols, whatever the organism studied; row order is not kept.

Genes (9): SLC17A1, ABCG2, CARMIL1, SLC22A11, SLC16A9, GCKR, PDZK1, SLC22A12, SLC2A9
Column: 41927_2021_Article_239.nxml--Gene_Protein

Paper: PMC8734301
